Source: Rummagene, which extracts columns of genes from supplementary tables. Genes are given as human symbols even where the study used another organism, and not in the table's order.

Genes (39): ALS2CL, CCAR1, CCDC78, CCSER2, CTTN, CYP1B1, DHX36, ELOVL1, EML2, GH1, GLUL, GNAS, HAUS4, HNRNPAB, HRAS, IFI6, IRAK1, KHSRP, LGALS3BP, MARK2, MDM4, MLST8, NAAA, NIN, PPT1, PRPF19, RIF1, RPL29, RPS9, SCLT1, SEPTIN9, SF3B2, SLC39A1, SRPRB, SRSF2, SSBP4, TNPO3, TOMM40, YTHDF3
Column: 41467_2019_9676_MOESM4_ESM.xlsx-KRT80_NCOMMS-18-23102_Supplemen-Gene_Name
Caption: KRT80 is a largely unknown keratin structurally related to hair keratins**1**  Supplementary Data 1

Genes (38): ALS2CL, CCAR1, CCDC78, CTTN, CYP1B1, DHX36, ELOVL1, EML2, GH1, GLUL, GNAS, HAUS4, HNRNPAB, HRAS, IFI6, IRAK1, KHSRP, LGALS3BP, MARK2, MDM4, MLST8, NAAA, NIN, PPT1, PRPF19, RIF1, RPL29, RPS9, SCLT1, SEPTIN9, SF3B2, SLC39A1, SRPRB, SRSF2, SSBP4, TNPO3, TOMM40, YTHDF3
Column: 41467_2019_9676_MOESM4_ESM.xlsx-Gene_Set_Enrichment-Unnamed_1
Caption: KRT80 is a largely unknown keratin structurally related to hair keratins**1**  Supplementary Data 1

Paper: PMC6509342
